Paper: PMC4691055
Source: Rummagene, which extracts columns of genes from supplementary tables. Genes are given as human symbols even where the study used another organism, and not in the table's order.

Column: ijms-16-26108.nxml--Factor
Caption: Inflammation MAP and the Human Kidney MAP were chosen for the investigation of cytokines. **Table 1**  Proteins searched in supernatants of FTC-133 cells with the help of multi-analyte profiling (MAP) technologyIL-10IL-12p40IL-12p70IL-15IL-17IL-18IL-23KIM-1MIP-1alphaMIP-1 betaMMP-3MMP-9MCP-1NGALOsteopontinSCFRANTESTHPTIMP-1TNF-alphaTNF-betaTNFR-2TFF3VCAM-1VEGFVDBPvWF
Genes (15): A2M AMBP B2M BDNF CLU CRP ICAM1 IFNG IL2 IL3 IL4 IL5 IL6 IL7 SERPINA1

Column: ijms-16-26108.nxml--Factor_1
Genes (18): CCL2 CCL5 GC HAVCR1 IL10 IL15 IL17A IL18 KITLG LCN2 LTA MMP3 MMP9 TFF3 TIMP1 TNF UMOD VEGFA
